Paper: PMC9700288
Gene lists read by software from the paper's tables and supplementary files (Rummagene). Names were converted to human gene symbols, whatever the organism studied; row order is not kept.

Column: dsac039_suppl_supplementary_tables_s7-s8.xlsx-TableS7-common_sequences_shared_with_6_samples
Caption: motifs identified to bind to the sequences shared by all six samples (Fig. 3D, **Supplementary Table 7**)  Click here for additional data file
Genes (52): FOXO1, PPARG, E2F1, FOXD1, NR6A1, RFX1, ALX1, SP1, PAX2, MZF1, TCF3, FOXJ2, POU1F1, BACH1, CRX, ATF1, HNF4A, FOXC1, TFAP4, FOXF2, EP300, POU3F2, IRF1, SP3, IRF9, TOPORS, HNF1A, ESRRA, NR3C1, PATZ1, NR2F2, PAX5, MEF2A, FOXL1, RREB1, REST, SMAD4, TFCP2, BPTF, IRF7, STAT1, EGR1, PAX6, NF1, ZEB1, FOXO4, CEBPB, POU2F1, VDR, PBX1, ETS1, AIRE

Column: dsac039_suppl_supplementary_tables_s7-s8.xlsx-TableS7-common_sequences_shared_with_5_samples
Caption: motifs identified to bind to the sequences shared by all six samples (Fig. 3D, **Supplementary Table 7**)  Click here for additional data file
Genes (69): RFX1, STAT3, SOX9, PGR, ETS1, STAT5B, NR6A1, IRF7, IRF1, ESRRA, TOPORS, PAX6, CRX, SP3, ETS2, TCF3, FOXF2, IRF9, FOXJ2, CUX1, ATF1, MEF2A, USF1, FOXO4, ALX1, BACH1, ELF2, PPARG, SMAD4, MZF1, ESR1, E2F1, HNF4A, FOXL1, VDR, STAT1, EGR1, CEBPA, EP300, CEBPG, RREB1, FOXO1, FOXP3, PBX1, HNF1A, ZEB1, SP1, BPTF, FOXC1, PAX2, FOXD1, CEBPB, POU3F2, NR2F2, NF1, AIRE, FOXJ1, PAX5, NR3C1, GATA1, PATZ1, MAX, TFAP4, POU2F1, NFKB1, POU1F1, REST, TFCP2, YY1

Column: dsac039_suppl_supplementary_tables_s7-s8.xlsx-TableS7-common_sequences_shared_with_4_samples
Caption: motifs identified to bind to the sequences shared by all six samples (Fig. 3D, **Supplementary Table 7**)  Click here for additional data file
Genes (80): HSF1, PATZ1, HNF4A, BACH1, MEF2A, FOXO1, VDR, STAT1, FOXD1, FOXL1, ESRRA, FOXI1, ZEB1, CEBPB, ALX1, PAX6, NR2F2, NFKB1, PBX1, FOXF2, STAT5B, ETS1, CRX, ATF1, SRF, PPARG, POU1F1, ARID5B, BPTF, NR3C1, FOXC1, NF1, RFX1, FOXO4, CEBPG, PAX2, ATF3, CUX1, AIRE, ELF2, AR, POU2F1, PGR, NR6A1, TFCP2, MAX, POU3F2, RREB1, YY1, IRF7, PAX5, IRF9, E2F1, NFIA, EGR1, FOXP3, EP300, GATA1, ESR1, ARNT, CEBPA, SMAD4, MZF1, FOXJ2, ETS2, HNF1A, FOXJ1, EPAS1, TOPORS, IRF1, SOX9, STAT3, REST, USF1, PAX8, SP1, XBP1, SP3, TCF3, TFAP4

Column: dsac039_suppl_supplementary_tables_s7-s8.xlsx-TableS7-Individual-specific_sequences
Caption: motifs identified to bind to the sequences shared by all six samples (Fig. 3D, **Supplementary Table 7**)  Click here for additional data file
Genes (97): ELK1, STAT1, PPARG, PAX3, MTF1, HNF1A, ZEB1, NF1, VDR, CRX, GATA1, MZF1, ATF1, IRF7, EP300, BACH1, TP53, EPAS1, NR6A1, XBP1, USF1, ALX4, PAX6, ALX1, EGR2, ESR1, FOXD1, PGR, CREB1, ARNT, POU2F1, TCF3, BPTF, STAT3, PAX5, PBX1, NFE2L1, PAX2, ATF3, FOXO1, NR2F2, ARID5B, SRF, TFCP2, AIRE, FOXJ2, HSF1, RORA, NR3C1, ETS2, VSX2, IRF9, FOXP3, STAT5A, FOXO4, POU3F2, PATZ1, POU1F1, YY1, NFIA, ETS1, FOXL1, CEBPG, FOXC1, STAT5B, AR, ZBTB6, SP3, POU3F1, PAX1, MEF2A, CEBPB, CUX1, FOXI1, FOXF2, TFAP4, NFKB1, CEBPA, NKX6-1, ATF4, SMAD4, ELF2, HNF4A, ESRRA, MEIS1, EGR1, SOX9, IRF1, E2F1, MAX, RFX1, PAX8, SP1, REST, TOPORS, RREB1, FOXJ1
